Paper: PMC12589559
Source: Rummagene, which extracts columns of genes from supplementary tables. Genes are given as human symbols even where the study used another organism, and not in the table's order.

Column: 41698_2025_1111_MOESM5_ESM.xlsx-Sheet1-Unnamed_1
Genes (483): ABCB1, ABCC8, ABCG2, ABL1, ACACB, ACE, ACHE, ACTB, ACVR1, ACVR1C, ADA, ADCY2, ADK, ADORA1, ADRA1A, ADRA1B, ADRA2A, ADRA2B, ADRA2C, ADRB1, ADRB2, ADRB3, AGER, AGTR1, AHCY, AHR, AKR1C3, AKT1, AKT2, ALB, ALDH2, ALK, ALOX5, ANG, ANPEP, APP, AR, ARG1, ATP1A1, ATP4A, ATR, AURKA, AURKB, AURKC, AVPR1B, BACE1, BAX, BCL2, BCL2L1, BCR, BIRC2, BIRC5, BMP1, BMX, BRAF, BRD2, BRD3, BRD4, BTK, CA1, CA12, CA2, CA3, CACNA1C, CACNA1G, CACNB3, CALCA, CALM1, CASP1, CASP3, CASR, CCKAR, CCKBR, CCL7, CCNA2, CCND1, CCR1, CCR2, CDA, CDC25C, CDH5, CDK1, CDK2, CDK4, CDK5, CDK6, CDK8, CDK9, CDKN1A, CENPE, CES1, CETP, CFTR, CHD1, CHEK1, CHEK2, CHIT1, CHRM1, CHRM3, CHRM4, CHRM5, CHRNA7, CHUK, CLCN2, CMPK1, CNR1, CNR2, COL1A1, CPT1A, CRBN, CSF1, CSF1R, CSNK1D, CTNNB1, CTPS1, CTSB, CTSD, CTSK, CXCL8, CXCR1, CXCR2, CXCR3, CYP11B1, CYP17A1, CYP19A1, CYP21A2, CYP2B6, CYP2C19, CYP2C9, CYP3A4, CYP3A5, CYP3A7, CYP51A1, CYSLTR1, CYTH2, DAPK3, DDC, DHODH, DKK1, DNMT1, DNMT3A, DOT1L, DPP4, DPYD, DRD1, DRD2, DRD3, DRD4, EDNRA, EGFR, EGLN2, EHMT2, EIF4G1, ELANE, EPHB4, ERBB2, ESR1, ESR2, EZH2, F2, F2RL1, F9, FAAH, FASN, FGFR1, FGFR2, FKBP1A, FLT1, FLT3, FLT4, FNTA, FNTB, FOXM1, G6PD, GABBR1, GABRA1, GABRA3, GABRA5, GABRB1, GABRB2, GABRB3, GABRE, GBF1, GCK, GCLM, GLRA1, GLRA2, GPBAR1, GPER1, GPR119, GPR55, GPT, GRIA1, GRIA2, GRIN1, GRIN2A, GRIN2B, GRIN2C, GRIN2D, GRM1, GRM3, GRM4, GRM5, GRPR, GSK3A, GSK3B, GSR, HCAR1, HCAR2, HCK, HCRTR2, HDAC1, HDAC10, HDAC2, HDAC3, HDAC7, HDAC8, HIF1A, HMGCR, HPD, HPGDS, HRH1, HRH2, HRH3, HRH4, HSP90AA1, HSP90AB1, HSPB1, HTR1A, HTR1E, HTR1F, HTR2A, HTR2B, HTR3A, HTR4, HTR6, HTR7, ICAM1, IDO1, IFNG, IGF1R, IGF2R, IKBKB, IL12A, IL17A, IL6, IMPDH1, IMPDH2, INSR, INSRR, ITGA2B, JAK1, JAK2, JAK3, JUN, KCNH2, KCNH6, KCNJ11, KCNJ8, KCNK1, KCNK18, KCNN1, KCNN2, KCNN4, KCNQ1, KDM4E, KDM6A, KDR, KIF11, KIT, KRT7, LDLR, LPAR1, LPL, LSM6, MAN2A1, MAOA, MAOB, MAP2, MAP2K1, MAP2K2, MAP2K5, MAP3K9, MAPK1, MAPK11, MAPK14, MAPK3, MAPK8, MARK3, MCL1, MDM2, MELK, MERTK, MET, METAP2, MGLL, MGMT, MIF, MLNR, MME, MMP13, MMP8, MMP9, MPL, MPO, MTOR, MTTP, NAE1, NAMPT, NDC80, NFKBIA, NOS1, NOS2, NOS3, NR1H3, NR1I2, NR3C1, NR3C2, NR5A1, NTRK1, NUDT1, OPRD1, OPRK1, OPRL1, OPRM1, OXCT1, PAK4, PARP1, PARP2, PASK, PDE3A, PDE3B, PDE4A, PDE4B, PDE4D, PDE5A, PDGFRA, PDGFRB, PDK1, PDPK1, PFKFB3, PGR, PIK3CA, PIK3CB, PIK3CD, PIK3CG, PIM1, PLA2G1B, PLA2G7, PLAUR, PLK1, PLK3, PNP, POLA1, POLA2, POLD1, PPARA, PPARD, PPARG, PPAT, PPP3CA, PREP, PRKAB1, PRKACA, PRKCG, PRKCI, PRKG1, PSMB1, PSMB5, PSMB7, PTGDR2, PTGER3, PTGFR, PTGS1, PTGS2, PTK2, PTK2B, PTPMT1, PTPN1, PTPN6, PYGL, RAD51, RARA, RARB, RARG, RELA, REN, RET, RFK, RGS8, RNASE1, RNPEP, ROCK1, ROCK2, RPL15, RPL3, RPS2, RPS6KA2, RPS6KB1, RRM1, RRM2, RRM2B, RXRB, SCD, SCN10A, SCN5A, SCN8A, SCNN1B, SDHD, SELP, SERPINA6, SGK2, SIRT1, SLC12A1, SLC12A3, SLC18A2, SLC19A3, SLC22A12, SLC22A6, SLC2A2, SLC5A1, SLC6A1, SLC6A2, SLC6A3, SLC6A5, SLC7A11, SLC9A1, SLCO1B3, SMO, SPHK1, SQLE, SRC, STAT3, STK17A, SV2A, SYK, TAAR1, TACR2, TACR3, TEK, TERT, TGFBR1, THRB, TLR4, TLR7, TLR8, TNF, TNFSF10, TNKS, TNNC1, TOP1, TOP2A, TPH1, TRDMT1, TRHR, TRPA1, TRPM4, TRPV1, TRPV2, TRPV4, TSPO, TTK, TUBA1A, TUBA1B, TUBB, TXNRD1, TYK2, TYMP, TYMS, TYR, UBE2N, USP1, USP14, USP7, USP9X, UTS2R, VCP, VDAC2, VDR, VKORC1, WEE1, XIAP, XPO1

Column: 41698_2025_1111_MOESM6_ESM.xlsx-Table_S5-Unnamed_1
Genes (52): ACVR1, AHR, AKT2, ATP1A1, ATR, AURKA, AURKB, AURKC, BCR, BIRC5, BTK, CDK1, CDK4, CDK9, CENPE, CYP11B1, DAPK3, DNMT3A, FLT1, FLT4, GSK3B, HDAC3, HIF1A, HRH2, HSP90AA1, HSP90AB1, IKBKB, INSR, JAK2, KIF11, KIT, MDM2, MIF, NOS2, NUDT1, PARP2, PDGFRA, PDPK1, PIK3CG, PLK1, PLK3, PTK2, RPL3, SLC5A1, SRC, SYK, TERT, TNKS, TTK, VCP, VDAC2, WEE1

Column: 41698_2025_1111_MOESM6_ESM.xlsx-Table_S5-Unnamed_5
Genes (53): AIRIM, ANKRD49, BCL2L2, BPIFA1, C6orf141, CDC42, CENPQ, CFAP20, CHERP, CINP, COX6B1, DMTF1, EGFR, EIF6, ELP6, EMC7, GATA2, GFM1, GNB1L, GPR17, GXYLT2, HUS1, KIRREL1, MASP1, MCL1, METTL16, MIS18A, MITF, MLC1, MTPAP, NAE1, NSMCE1, OC90, PAX9, PNKP, POP5, PRRG2, PSMD5, PUS10, RASL11A, RNASEH2A, RPL22, SFXN3, SUPT7L, TEK, TOP2A, TSLIG3B, TXN2, UBE2N, VMA22, XRCC2, ZMAT5, ZNF300
